Gene lists read by software from the paper's tables and supplementary files (Rummagene). Names were converted to human gene symbols, whatever the organism studied; row order is not kept.

Genes (10): SDHA POU5F1 NANOG SOX2 HDAC2 IGF2R CDX2 DNMT3A HDAC1 DNMT1
Column: ijms-26-02359.nxml-Table_2-Gene

Paper: PMC11900109
